Paper: PMC7237278
Source: Rummagene, which extracts columns of genes from supplementary tables. Genes are given as human symbols even where the study used another organism, and not in the table's order.

Column: v1.xml-Table_1-Gene_Symbol
Genes (99): ABHD11, ABHD15, ADCK2, ADRA2C, AJM1, ANKRD1, ARMC12, BAG3, CCDC3, CCDC61, CCM2L, CDHR3, CEBPB, CELSR1, CHST15, CHST8, CLYBL, DENND1B, DGAT2, DLK2, EMILIN2, FAM78A, FAT1, FBXO32, FZD4, FZD5, GAS1, GPRC5C, GPRIN2, H2BC21, HAPLN3, HGFAC, HLX, HTRA1, ICAM3, INHBA, ITPKB, JAK3, JCAD, JDP2, KCNB1, KCNC4, KCNH6, KCTD16, KLHL35, LDLRAD4, LRIG1, LTB4R, MAN1C1, MEF2C, NIBAN1, NIPAL2, NOTCH1, NRTN, OGA, OLFML2B, ONECUT2, PACRG, POFUT3, PRNP, PTH1R, PTPN3, PXDC1, QRICH2, RHBDF1, RWDD2B, SERTM2, SESN2, SLC16A14, SLC16A9, SLC2A10, SLC6A9, SLCO1A2, SMAD6, SMIM18, SPRY1, STARD8, SUSD5, SWI5, SWSAP1, SYBU, TAMALIN, TBXAS1, TGFBR2, TMC7, TMEM200C, TMEM266, TRIM9, TUFT1, TYSND1, UBTD1, USP44, WNT5A, WNT6, WSCD2, WTIP, ZNF433, ZNF441, ZNF844
